Paper: PMC12191872
Source: Rummagene, which extracts columns of genes from supplementary tables. Genes are given as human symbols even where the study used another organism, and not in the table's order.

Column: curroncol-32-00315.nxml-Table_1-Gene
Genes (9): MOXD1 NMNAT2 PPFIA2 KCNQ1 ZC2HC1A HYOU1 SLC16A9 SOD3 ATP6V0E2

Column: curroncol-32-00315.nxml-Table_2-Gene
Genes (8): GTF2H3 PIWIL1 EAF2 ZBED2 PDK1 CD38 ZNF700 RPL17

Column: curroncol-32-00315.nxml-Table_5-RNA-Seq
Genes (19): TXNDC5 KCNQ1 SLC16A9 RPL17 PIWIL1 ZNF700 RICTOR ZBED2 GTF2H3 HYOU1 CD38 PPFIA2 XBP1 SOD3 EAF2 PDK1 PGF ATP6V0E2 LAX1
